Source: Rummagene, which extracts columns of genes from supplementary tables. Genes are given as human symbols even where the study used another organism, and not in the table's order.

Genes (9): ABCG2, ADCY1, BSN, GABBR2, GABRA3, GRM7, MBD6, MECP2, SOX11
Column: v1.xml-Table_2-Targetgene

Paper: PMC4404495
